Gene lists read by software from the paper's tables and supplementary files (Rummagene). Names were converted to human gene symbols, whatever the organism studied; row order is not kept.

Genes (12): GATA6, PPME1, DUSP4, NPSR1, SLC1A5, CDC23, EPS15L1, STAT3, CTNNB1, HMGA2, ETS1, STK4
Column: ETJ-25-0290.nxml-Table_1-Target

Genes (13): STAT3, DDR1, CCNG2, SCAI, ATG7, CDK6, PAX8, MPPED2, ATG5, SOX17, SMAD4, PTEN, FOXO1
Column: ETJ-25-0290.nxml-Table_2-Target

Genes (12): TUSC3, GLI2, ZNRF2, SOX12, S100A4, EZH2, CD274, CDK14, UNC5B, PLAGL2, MFAP2, KLK4
Column: supplementary_materials.pdf-0-Target_mRNA

Paper: PMC12820940
